Paper: PMC12609506
Gene lists read by software from the paper's tables and supplementary files (Rummagene). Names were converted to human gene symbols, whatever the organism studied; row order is not kept.

Column: ijms-26-10780.nxml-Table_1-Target_Name_1
Genes (15): ALAS2, ATOX1, CA1, CACNA1D, FCGR2A, GSTM3, HBA1, ITGA2B, LPAR4, MAOB, MAP1A, ME2, PPARA, SEC14L2, SMPD1

Column: ijms-26-10780.nxml-Table_4-Drug_Name_1
Genes (16): BTK, CSK, FCGR2A, GRB2, ITGA5, JAK1, JAK3, LYN, P2RY12, PIK3CB, PPIA, PTK2B, PTPN6, SYK, TEC, TUBA4A

Column: ijms-26-10780.nxml-Table_5-Gene
Genes (5): APP, FCGR2A, FLNA, GRB2, ITGA2B
